Paper: PMC3149764
Source: Rummagene, which extracts columns of genes from supplementary tables. Genes are given as human symbols even where the study used another organism, and not in the table's order.

Column: v1.xml-Table_2-STATa
Genes (5): STAT6, STAT1, STAT5B, STAT5A, STAT3

Column: v1.xml-Table_2-Activator
Genes (7): CNTF, IL6, CTF1, IL11, OSM, LIF, PRL
